Source: Rummagene, which extracts columns of genes from supplementary tables. Genes are given as human symbols even where the study used another organism, and not in the table's order.

Genes (187): ABLIM1, ACBD5, ACTR5, AIMP2, AKT3, ALG8, ALPI, AP2S1, API5, APLNR, ARID4A, ATP5MC2, ATP9A, BGN, BLOC1S5, BLZF1, BTG1, BTN2A2, C1QBP, C3, C7, CABIN1, CAP1, CARHSP1, CCBE1, CCDC34, CCL21, CCND3, CCNT2, CD68, CD74, CDC37, CDKL5, CERK, CHTF8, CKS2, CPSF4, CTBP1, CXCR4, DDR2, DERPC, DHPS, DHRS1, DNASE2, DNPH1, DPP8, DUSP1, DYRK1A, EED, ELF2, ELK1, ELOB, ERH, ETFB, EXOSC1, EXOSC3, FADD, FAM168B, FAXDC2, FBXO11, FMNL3, GAK, GAPDH, GIT2, GLE1, GLIS3, GMPPA, GNAS, GTF2A1, GTF3C3, GZMH, HEATR6, HHEX, HIPK3, HLA-DRB1, HNMT, HNRNPAB, HRNR, HSP90AB1, IGFBP3, IGLL1, IRGQ, ISLR, IVNS1ABP, JAM3, KRT40, LAMC1, LEMD2, LRBA, MCM10, MORF4L1, MTMR2, NDUFA1, NEDD4, NGRN, NONO, NUP155, NUP58, OR2A42, PAK2, PAMR1, PARN, PER2, PIKFYVE, PIN1, PLAC8, PLIN5, PNRC1, POFUT2, PPA2, PPIL4, PPP1R13B, PPP1R9B, PPP2R2D, PPP2R5C, PRKAA1, PRMT1, PRRG4, PSMA2, PSPC1, PSTPIP1, PTRH2, PURB, RAB35, RANBP1, RARS1, RASA3, RASGRP2, RBBP6, RBM12B, RBM26, RHBDD2, RHBDL2, RNF13, RNF41, RO60, RPS6KB1, RSRP1, RUBCNL, RUNX3, RUSF1, SDAD1, SDF2L1, SEMA4D, SF1, SLC20A1, SLC2A8, SMAD2, SMARCAL1, SPN, SPTBN1, SSR4, STAG1, STAU1, STK4, STX19, SUPT4H1, TBC1D9, TBCCD1, TCP1, TDRD1, TEAD2, TICAM2, TMEM219, TMEM9B, TNFSF15, TNIK, TRIM24, TSC22D3, TSEN54, TSSK3, TTC32, TUBB, TULP4, UBE2I, VPS13B, VPS41, VRK1, WARS1, XRCC6, ZDHHC11, ZFYVE26, ZKSCAN8, ZNF148, ZNF16, ZNF197, ZNF785
Column: pone.0149907.s002.xls-Sheet1-Unnamed_1
Caption: Differentially expressed genes between GagCM9+cellsSIV+RMs vs. CD8+cellsSIV-RMs.(XLS)  Click here for additional data file

Genes (81): AASDHPPT, ABLIM3, ACTL6A, ALG8, ARIH1, ARL16, ATP5MC2, B4GALT2, BCAP29, BLOC1S2, BRWD3, CARHSP1, CCBE1, CCDC69, CD300LF, CD52, CDK11A, CENPK, CEPT1, CHKA, CHMP4A, CIRBP, CRELD1, CTSC, CYP2D6, DDR2, DKC1, DUSP1, DYNC1I2, DYNC1LI1, EIF2S1, ENTPD4, ERH, EXOC1, EXOSC1, FGD6, GON4L, HMGB2, ICE2, IL13RA1, ITPR2, LHFPL1, LLGL1, LMOD3, LSM5, MACROH2A1, MAP3K7, MAT2B, MRPL50, MTSS1, NAP1L5, NGLY1, PARP12, PECAM1, PGRMC2, PHF20, PILRA, PPFIBP1, PPP1R13B, PPP1R3F, PPTC7, PSPC1, PTEN, PTP4A2, RAB37, RARS1, RCHY1, RHBDD2, RNF38, RNMT, SAFB, SCAP, SCD5, SEC61A2, SMAD2, ST8SIA4, TSEN54, UBE2D3, ZBTB40, ZNF16, ZNF764
Column: pone.0149907.s001.xls-Sheet1-Unnamed_1
Caption: different in at least one comparison, GagCM9+cellsSIV+RMs vs. CD8+cellsSIV-RMs, and CD8+cellsSIV+RMs vs. CD8+cellsSIV-RMs, respectively (**S1**)  Differentially expressed genes between GagCM9+cellsSIV+RMs vs. CD8+cellsSIV+RMs.(XLS)  Click here for additional data file

Genes (172): ABLIM1, ABLIM3, ACTL6A, ACTR5, ADRB2, ADRM1, AIMP2, AP1S2, AP2S1, ARHGAP24, ARID4A, ASB1, ATP2C1, ATP6V1B2, BANK1, BASP1, BCAP29, BCL11A, C7, CALU, CAP1, CAVIN1, CD14, CD3D, CD47, CD68, CD8A, CDC42, CDIPT, CDK13, CDKL5, CDV3, CEPT1, CHTF8, CMC2, COP1, CORO1C, CPSF2, CR1, CREBBP, CSDE1, CSE1L, CSNK2A1, CXCR4, DERPC, DNAJB2, DNPH1, DUSP22, EIF2S1, EIF4B, ENO1, EXOC1, FABP4, FADD, FAIM, FBLN2, FBXO11, FGD6, FKBP11, FLNB, FMNL3, GLE1, GNAS, GTF2A1, GTF2B, GTPBP8, HNMT, IDS, IFI30, IGSF6, ILF2, IVNS1ABP, KBTBD8, KDSR, KHSRP, KTN1, LIN54, LRBA, MBOAT2, METTL3, MKNK2, MRAP, MTCH1, MYL6B, N4BP2L1, NBPF10, NDUFV1, NDUFV2, NPTN, OAZ1, OR2A2, PAK2, PCGF1, PCMTD2, PCNX2, PIAS2, PIKFYVE, PLEKHO1, PLOD2, PLPP5, PMEPA1, PNMA1, PNMA3, PNPLA6, PNRC1, POP5, PPA2, PRKAA1, PRMT1, PRSS16, PSMD2, PSMD4, RAB7A, RASGRP2, RBM26, RO60, RPS4X, RUSC2, S100A13, S100A6, SAMM50, SAT1, SBF1, SCG5, SEC24C, SERPINE2, SET, SGSM2, SLC15A4, SLC20A1, SLC25A4, SLC5A3, SMARCAL1, SOD1, SPPL2A, SPTBN1, ST8SIA4, STOM, STX19, SULT1C4, SUPT4H1, TALDO1, TBC1D25, TBC1D9, TBCCD1, THOC5, TM6SF1, TMED3, TMEM203, TOR1AIP2, TRIM24, TRIM38, TSC22D3, TSGA10, TSSK3, TTC13, TXNDC9, UBC, UBE2I, UPF2, UQCR10, USP33, VAPA, VPS37C, VPS41, WWP1, XRCC6, ZDHHC11, ZFYVE26, ZNF197, ZNF334, ZNF45
Column: pone.0149907.s003.xls-Sheet1-Unnamed_1
Caption: different in at least one comparison, GagCM9+cellsSIV+RMs vs. CD8+cellsSIV-RMs, and CD8+cellsSIV+RMs vs. CD8+cellsSIV-RMs, respectively (S1–**S3**)  Differentially expressed genes between CD8+cellsSIV+RMs vs. CD8+cellsSIV-RMs.(XLS)  Click here for additional data file

Paper: PMC4795610
